Paper: PMC13772456 (part 5 of 12)
Gene lists read by software from the paper's tables and supplementary files (Rummagene). Names were converted to human gene symbols, whatever the organism studied; row order is not kept.

Column: 12957_2026_4546_MOESM3_ESM.csv--Unnamed_32
Genes (278): AAGAB, ABCA10, ACOX2, ACRV1, ADAM33, ADIPOR2, AGAP6, ANAPC4, ANK2, ANKRD36B, ANKRD54, ANKZF1, ANXA5, APLP2, APOBEC3B, APOBEC3G, ARHGAP29, ARPIN, ARRB2, ATG2B, ATP6V1E2, BCL10, BRAF, BTBD10, C17orf58, C19orf73, C1QL3, C1orf216, C22orf23, C2CD2, CAB39L, CACYBP, CAMLG, CCDC125, CCDC71L, CCDC88A, CCNF, CCRL2, CD180, CDK8, CDKN2D, CENATAC, CENPP, CEP63, CERT1, CFAP97, CHKA, CIMIP2B, CLIC2, CLIP4, CLSTN2, COLEC12, COQ5, CORO7, COX20, CP, CPNE2, CREB3L2, CRIPT, CSAD, CTNNBL1, CXCR4, CYB5R4, DACT1, DAGLA, DDX18, DDX27, DDX47, DEPDC1B, DHODH, DLL4, DNAJC10, DNASE1L3, DNTTIP1, DOC2B, DOK3, DPY30, DRC8, E4F1, ECHDC1, EHD3, EMILIN2, EP400, EPS8L2, ERCC4, ETV7, EVPL, EXO1, EXOC8, FAM185A, FBXO34, FBXO46, FCAR, FCF1, FJX1, FMC1, FREM1, FUOM, FZD4, GCC1, GDF11, GIN1, GJC2, GMDS, GRAMD4, GSKIP, GUF1, H4C9, HBP1, HDHD2, HIGD1A, HLA-DMB, HOOK3, HTATIP2, HTATSF1, HTRA4, IFNLR1, IL22RA1, ITGA11, JAG1, KBTBD3, KIF13A, KLHL8, KLK13, KMT2C, KRT6B, LANCL1, LFNG, LILRB2, LIME1, LMNB1, LRRC8B, LYRM7, MAP7D3, MEF2D, MEPCE, MEST, METTL25B, METTL9, MIF, MRPL45, MTBP, MTMR11, MTMR4, MUL1, MYCBP, MYCBP2, MYO18A, MYO9A, NAP1L4, NCKAP5L, NCOR2, NDUFA6, NFKBIE, NKX6-1, NOD1, NPEPPS, NXPE3, P4HA2, PAIP2B, PARP2, PARVG, PCMTD1, PCOLCE2, PDE5A, PDF, PDZD8, PIAS1, PIK3CD, PITRM1, PLCB3, PLPPR2, PLRG1, POLR1F, POMT1, PRMT2IP, PRRX2, PRSS33, PSMB6, PTDSS2, PTPRC, PYCR3, RAB37, RAB40C, RAB5B, REEP2, RELA, RGS5, RNASEH2B, RNF111, ROCK2, RPL29, RPL31, RPLP2, RYK, S100A12, SCAF8, SCLT1, SEH1L, SEMA6C, SF1, SGSH, SH3D19, SHROOM4, SIGLEC14, SIT1, SLC10A5, SLC25A33, SLC25A37, SLC39A8, SLC7A8, SLCO2B1, SMIM5, SMPD2, SMPD4, SNRPC, SNX17, SNX21, SNX30, SP110, SPON1, SPRYD4, SRM, SSR2, STK32C, SWT1, SYN3, TACC3, TASOR, THEMIS, THSD7A, TIA1, TJP1, TLK2, TMEM134, TMEM176B, TMEM216, TMEM41B, TMEM67, TMEM8B, TNIP3, TRAK1, TRAM1L1, TREX2, TSC22D4, TTC19, UBIAD1, UBN1, UBTD1, UBXN4, URI1, USP14, UTRN, VSIG4, WASHC2A, WDPCP, WFDC3, YAP1, YJU2, YWHAZ, ZFP36L2, ZFP90, ZFPM2, ZFYVE28, ZNF165, ZNF33A, ZNF382, ZNF408, ZNF518A, ZNF525, ZNF620, ZNF677, ZNF714, ZNF76, ZNFX1, ZNHIT1, ZSCAN9, ZXDB

Column: 12957_2026_4546_MOESM3_ESM.csv--Unnamed_33
Genes (271): ACBD5, ACCSL, ACSL3, ACVR1B, ADAR, ADH5, ALKBH3, ANGPTL6, ANTXR1, ANXA2, APLNR, ARHGEF9, ARIH2, ARPC5L, ASCC3, ATG3, ATPAF2, B3GALNT2, BACE1, BAZ1B, BLTP1, BMP2, BMP6, BRI3, BRI3BP, BRICD5, C16orf46, C2CD2, C3AR1, C8orf58, C9orf40, CA9, CAMSAP1, CBX6, CCDC106, CCN3, CDC42SE2, CEP112, CEP41, CES4A, CH25H, CHCHD7, CHRM3, CISD1, CLEC9A, COL13A1, COQ3, CPLANE2, CRABP1, CRTC3, CRY2, CSTA, DDX51, DDX52, DERA, DERL3, DICER1, DMRT3, DNA2, DOCK6, DOCK9, DUSP7, DYNC1I2, E2F8, EGR3, EIF5, EPHX3, ETV6, EVPL, EXOSC6, FADD, FAM43A, FANCI, FARSA, FASTKD3, FBLN5, FBRSL1, FBXO17, FCER1G, FDFT1, FDX2, FGD4, FGFR1OP2, FHIP1A, FHIP2A, FUCA1, FXYD1, GAA, GAR1, GCLM, GIT2, GK, GOLGA8A, GORAB, GPR171, HAUS2, HEBP1, HIGD2A, HIRIP3, HLA-A, HPCAL1, HSD11B1L, HSD17B7, IFI35, IKZF4, IL17RE, IRAK2, ITGB7, KANSL3, KCMF1, KCP, KDM7A, KHDC4, KLC4, KLF7, KLHL26, KRABD4, LANCL1, LARP1B, LATS2, LAYN, LIX1L, LONRF2, LUC7L2, LY86, MAFK, MCFD2, MDH2, MDM4, MEAK7, MERTK, MINDY2, MLKL, MMP28, MON2, MPEG1, MS4A7, MTRF1, MTSS1, MYL12A, NAPEPLD, NBN, NCF1, NCR1, NDE1, NECAB1, NEO1, NHSL2, NONO, NSUN3, NSUN5, NTN1, NUDT22, NUP58, NXPH3, OR2B6, OSBPL11, PAK2, PCBD1, PIAS2, PIERCE2, PIGL, PJA2, PKD1L1, PKN3, PLA1A, PLEK, PLEKHB1, PMF1, PMM1, PNPLA3, PNRC2, POLA2, POPDC1, PREX1, PRICKLE2, PRKAR1A, PRPF6, PRPSAP1, PRRT2, PTPN22, PWWP3A, QPCTL, RAP1GDS1, RBP5, RFXAP, RGS4, RNASE6, RNF213, RPA2, RPL29, RPL35, SCN9A, SDE2, SEPTIN3, SESN3, SH3BP5L, SH3D19, SH3GLB2, SIGLEC14, SIRT4, SLA2, SLC19A2, SLC2A5, SLC39A9, SLC48A1, SLC4A1AP, SLC9A6, SLC9A8, SLFN13, SLIRP, SMCR8, SMG8, SMPD3, SNX16, SNX19, SPACA3, SPARC, SPATA13, SPICE1, SRGAP2C, ST7L, STX5, STYXL1, SUCLG1, TAX1BP1, TBC1D8B, TFPI, TFR2, THBD, TIA1, TIGD1, TIPIN, TMEM233, TMEM258, TMUB1, TPD52, TRAM1, TRAPPC12, TRIP13, TRMT2B, TROAP, TRUB1, TSLIG2, TSNARE1, TSTD2, TTC24, TUBB3, UBE2D1, UBE2F, ULK2, URI1, USO1, VPS36, VPS4B, WAPL, WDR44, WDR89, XRN2, YIPF5, ZCCHC17, ZDHHC24, ZNF142, ZNF317, ZNF35, ZNF416, ZNF436, ZNF480, ZNF532, ZNF582, ZNF737

Column: 12957_2026_4546_MOESM3_ESM.csv--Unnamed_34
Genes (248): ABCC4, ACCSL, ACO2, ACOX1, ACOX2, ACTR10, ACTR2, ADAM12, AHCY, AKAP7, AKT3, ALOX5AP, AMACR, APOBEC3F, ARHGAP31, ATP6V0A4, ATP6V1B2, BCLAF3, BHLHE40, BIRC2, BMPR2, BOD1, C3orf70, C4orf36, CCAR1, CCDC69, CCNG2, CDC6, CDIPT, CENPH, CENPK, CEP152, CEP68, CFAP90, CHST7, CLCN3, COL11A1, COMMD8, CRYGS, CRYZ, CXXC5, CYBB, DCLK2, DCPH1, DDX19B, DDX47, DHX33, DPM3, DYNC1I2, DYRK1B, EBF2, EFNB2, EI24, EIF3J, EMC2, EMCN, ENDOV, EPHX3, ERAP1, ESCO2, EXPH5, EXT1, FAM184A, FARP2, FCHSD1, FCN3, FGR, FOXO4, FSTL3, FYTTD1, FZD4, G3BP1, GABRQ, GAR1, GATC, GDNF, GLI4, GLTP, GNL1, GOLGA5, GPR3, GPRASP1, GPS1, GTSF1, H2BC8, H6PD, HLTF, HMOX2, HOXD10, HYAL3, IBA57, IFT22, IL10RA, INO80D, IRAK3, ISCA1, JRK, KBTBD6, KCNA2, KCNK13, KEAP1, KLF12, KLRK1, KPNA5, KRABD4, KRAS, LILRA1, LRMDA, LRRC74BNL, LST1, LYPD1, MAFF, MARCHF5, MIA3, MICB, MMEL1, MMP2, MN1, MRPS9, MRTFA, MSANTD3, MSL1, MYO1B, N4BP2, NCAPH2, NCKAP1, NELL2, NEURL3, NOTCH4, NR2F2, NSUN3, OMA1, OPN1SW, OXA1L, P2RX5, P2RY10, PACC1, PAIP1, PALS1, PDAP1, PHKA2, PI3, PIGL, PLEKHG2, PLEKHH1, PPM1B, PPM1G, PRDX3, PRKCI, PRMT3, PSME3, PTCD1, PTGER2, PTPN12, RAB2A, RCC2, RIOK2, RMP24, RNASEH2C, RNASET2, RNF39, ROCK2, RPH3AL, RPL35, RPS13, RPS14, RPS16, RPS6KB2, RPUSD4, SAMD10, SBDS, SEC23A, SEC61B, SELENOI, SEMA4C, SEPTIN7, SERPINE2, SF3B3, SH2D3C, SIRT2, SLC25A11, SLC25A30, SLC35E2B, SLC39A13, SMAD2, SNAI2, SNX2, SOSTDC1, SP140, SPATA12, SPINT1, SPRTN, SPRY3, SPRYD7, SRGAP2B, SVIL, TAB2, TBC1D5, TCEAL7, TEK, TENM3, TMEM176A, TMEM245, TMEM41B, TMEM50A, TMIGD3, TMSB4X, TMTC4, TNFAIP3, TNFRSF12A, TNRC6C, TOM1L1, TOR1AIP2, TPCN2, TRIM28, TRIP6, TSLIG2, TSLIG3A, TTC4, TXNL4B, TYW1, UBA6, UBASH3B, UBE2H, UPRT, USP14, USP22, VPS50, WDR83, WDR88, XIAP, XIRP1, ZBTB3, ZC3H12D, ZDHHC2, ZFC3H1, ZFYVE27, ZNF211, ZNF267, ZNF302, ZNF33A, ZNF343, ZNF395, ZNF689, ZNF816, ZNF91, ZSCAN31, ZW10

Column: 12957_2026_4546_MOESM3_ESM.csv--Unnamed_35
Genes (262): ABAT, ACBD7, ACP5, ADAMTS5, ADGRA2, AGAP2, AGK, AJM1, ALDH3A2, ALDH4A1, ALKBH1, AMER1, ANK1, AOAH, AQP3, ARHGAP32, ARHGEF6, ARSJ, ASPRV1, ATF1, AZGP1, B3GNT8, BAIAP2L1, BCAP29, BCAS2, BCLAF3, BEND3, BET1, BIK, BIRC3, BMS1, BPGM, BPNT2, BUD23, C18orf54, C2orf69, C4orf36, C7, CABP4, CBLL1, CCR7, CD1B, CD44, CD53, CD68, CD7, CDNF, CH25H, CHD1, CHD9, CIB1, CIB2, CKAP2, CKAP2L, CMTM8, COMMD2, CPE, CPEB2, CSTPP1, CTNS, DAPK3, DCAF7, DENND3, DIRAS3, DISC1, DIXDC1, DNAJB4, DYRK1A, EBAG9, ELAPOR2, ELMOD2, EMC4, ERFL, FAM171A1, FAM20B, FAM227B, FBLN1, FBLN2, FBXO34, FBXO6, FGFR3, FHIP2A, FKBP15, GABRP, GARRE1, GAS2L1, GCH1, GCNT2, GGH, GKAP1, GNG12, GNMT, GOLGA3, GOLGA8B, GPBAR1, GPC1, GPRASP2, H4C5, HDHD2, HLA-G, HMGCR, HMGXB4, HPF1, HPS1, HSPB9, IFTAP, IGDCC4, IGF2BP3, IMPDH1, INO80D, KALRN, KDM1A, KDM4A, KLF10, KLHDC8B, KLHL21, L2HGDH, LCTL, LDB2, LILRA1, LILRA6, LNX2, LPGAT1, LRRTM2, LY6E, LYN, MAFB, MAGEC2, MAGT1, MBIP, MCM10, MCM8, MCMDC2, MEMO1, METAP1, MFN1, MOCS3, MTCH1, MYLK4, NAP1L1, NHLRC3, NME3, NMRAL1, NOP53, NPIPB3, NR1I3, NR2F1, NSMAF, NUGGC, OAZ1, OLIG2, OSBPL9, PAPLN, PARP10, PAXX, PCDH12, PDGFD, PDP2, PDS5B, PEX3, PGAM1, PGM5, PHTF2, PHYHD1, PHYHIP, PI3, PIWIL4, PLEKHM1, PLEKHS1, POGLUT3, POLR2G, PPP3CA, PRKCI, PRPF19, PTPN6, PUS3, QRSL1, RAB38, RASEF, RCE1, RFC5, RHOT1, RORA, RPL37A, RPS16, RRN3, RSPO3, RSRP1, RUFY2, RUNX1T1, SAMM50, SDR39U1, SEC63, SERBP1, SH3BGRL, SIAH1, SLC25A27, SLC25A44, SLC27A2, SLC29A2, SLC2A10, SLC30A5, SLC35A5, SLC36A4, SLCO2B1, SMARCD2, SMIM45, SMURF2, SNAI2, SNRPB2, SNU13, SPCS3, SPECC1, SPTA1, SRPK2, SRPX, SRSF8, SSC4D, SSPN, ST6GAL1, TAF12, TAF4B, TALDO1, TAS2R19, TBC1D1, TBC1D9, TBX3, TEX30, TEX46, TFEC, TGM2, TLCD2, TMEM18, TMEM205, TMPRSS3, TRIM35, TSPAN12, TTC1, TTC32, TUBB6, TWIST1, UBE2N, URI1, USF3, USHBP1, USP54, UTP4, VPS45, VSIG8, WIZ, WNK3, YWHAB, YWHAQ, ZBTB34, ZFAND5, ZHX1, ZMYND19, ZNF394, ZNF490, ZNF547, ZNF808, ZNF90

Column: 12957_2026_4546_MOESM3_ESM.csv--Unnamed_36
Genes (242): ABHD11, ACSL1, ADAM28, ADAMTS2, AFG2A, AGTR1, ANAPC5, ANKRD28, ANKRD36B, AP4M1, ARFIP2, ARID1B, ARL6, ASPRV1, ATF1, ATG4D, ATP5F1D, ATR, AVPR1A, B4GALNT3, BANP, BCL9L, BMP2K, BMPER, BPNT1, C17orf67, C1D, C4orf46, CACYBP, CALCOCO2, CAMK2B, CASP10, CCDC77, CD320, CD3G, CDC26, CEACAM1, CEP43, CHMP4C, CIB1, CLCN6, CLMN, CNPY4, COL23A1, CRYBG1, CSGALNACT1, CYB5R3, CYP2J2, DBT, DCT, DHX15, DNAJA4, DNAJB6, DNAJC27, DNASE1L1, DNER, DRICH1, DUS4L, EBF3, EDN1, EFCAB7, EFNB2, EID2B, ENTREP1, ERMAP, ESRP1, FAM124B, FAM13C, FANCF, FARSB, FASLG, FCF1, FER, FLII, FZD5, GBP3, GNPDA2, GRAMD1A, GRN, GSDMC, GUCY1A2, GZMH, H3C13, HAUS6, HCFC1R1, HLA-DMA, HLA-DPA1, HNRNPA2B1, HSPB1, ICE1, ICOS, IFITM2, IFNGR1, IL3RA, IL7, INF2, INPP4B, INPP5D, IQSEC1, IWS1, JMJD8, KDM5B, KDSR, KMT2E, KRT18, LATS2, LILRA5, LRRC37A2, LRRC56, LRRC8C, LTO1, MAFG, MAL2, MARCHF5, MAT2B, MDGA2, MEFV, MGA, MKRN1, MLLT11, MMP16, MMP19, MNAT1, MPP4, MRGPRF, MRPL15, MRPL42, MTERF3, MVP, MYBL2, MZF1, NCSTN, NDUFA11, NFKB2, NHS, NLRC4, NMRK2, NOP53, NUP205, OCIAD1, OPHN1, P2RY1, PANX1, PIR, PKIG, PLAAT4, PLAC8L1, PLK2, PMEL, POLE3, POLR3H, POMZP3, PRDX4, PREX1, PRKCSH, PRMT3, PSMA5, PSMA6, PTGS2, PWWP2A, QPRT, RAB20, RAB40A, RAPGEF3, RASSF7, RBM38, RBM5, RFLNA, RICTOR, RNF2, RNF227, RNPC3, RPLP1, RPS19BP1, RPS5, RTN4, RYK, SCLT1, SCYL1, SELENOI, SELP, SHB, SHISAL2A, SIGLEC16, SIK3, SLC10A5, SLC16A3, SLC2A5, SLC35A5, SLC36A1, SLC7A6OS, SLX4, SLX4IP, SMPD4, SNAP47, SNED1, SORD, SPAST, SPOP, SRPRA, SURF1, TBC1D22A, TBC1D8, TBXAS1, TCFL5, TENM4, TENT5C, TESC, THSD1, TIAL1, TIFA, TM7SF2, TMCO6, TMEM9B, TSPAN32, TTC13, TTPAL, U2AF2, UBXN2A, UBXN2B, URM1, USF1, VARS1, VBP1, VPS4B, VRK3, WDR25, WDR89, ZC3H18, ZDHHC16, ZFAND1, ZFP30, ZFX, ZMYM5, ZNF146, ZNF165, ZNF316, ZNF570, ZNF623, ZNF655, ZNF699, ZNF79

Column: 12957_2026_4546_MOESM3_ESM.csv--Unnamed_37
Genes (248): ABTB3, AGBL3, AHR, AIFM2, ALAD, ALS2, AMPD3, ANKZF1, APBB1IP, APOBEC3D, APOL2, APOO, ARHGAP22, ARID2, ARL6, ATF5, ATP8B2, B3GALT2, BATF, BCKDHB, BCL9, BEST1, BMS1, BNC2, BOLA2B, C1D, C6orf120, CADM3, CAMK4, CBX1, CCL25, CCNG1, CDC45, CDHR1, CEP126, CES2, CFAP44, CHD3, CKLF, CLDN5, CLOCK, CNIH1, CNPPD1, COL11A2, COPG2, CRTAM, CYB561, CYB5R5, CYREN, CYTH1, DACT3, DBH, DECR2, DFFB, DIMT1, DMAP1, DMXL2, DNA2, DNAJC2, DOCK7, DPP4, EDEM3, EFCAB7, EIF2AK4, EIF3A, EIF3G, ELMO2, EMILIN1, ENPP2, EVI2A, EVI5, F2R, FADS1, FAM171A1, FAU, FBXO45, FDCSP, FDPS, FHDC1, FKBP2, FSTL1, GAL3ST1, GDF10, GIPC2, GOLM1, GPR150, GSDMC, GTF2E1, GTF2H2C, GULP1, H1-10, H4C4, HAUS5, HCLS1, HCST, HDAC5, HDHD3, HMGXB4, HOXA1, HYLS1, IKZF1, IL20RB, ITPRID2, KANK3, KCNN2, KDM4D, KHDC4, KIAA0040, KLHL20, KMT2C, LILRB3, LMBRD2, LRFN3, LRG1, LRP2BP, LYN, MAGEA1, MAP4, MGAT5, MICAL3, MINDY1, MLH1, MLST8, MMP24, MYL12A, NAGS, NARS1, NCR1, NECAB1, NEIL2, NEK1, NFE2L1, NGFR, NME5, NOSTRIN, NOXA1, NTAN1, NUDT16, OSBPL6, OSM, OTUB2, OXR1, PALS1, PCLO, PDGFRA, PGP, PHF11, PIGN, PLCB4, PLRG1, PMPCB, POLR1F, POLR3B, POR, POU6F1, PPM1D, PRG4, PRKACA, PRMT6, PRR11, PRSS53, PSKH1, RAC3, RANBP2, RARRES1, RB1, RDH8, RECQL, RFC4, RFX5, RFXANK, RHOV, RIOX1, RMDN2, RMND5A, RNFT2, RPL24, RPP21, RPS2, RRP8, SDE2, SEPTIN1, SERPINA1, SHPRH, SLC16A13, SLC16A14, SLC20A2, SLC25A25, SLC25A32, SLC2A13, SLC39A9, SMC4, SMG1, SMIM8, SMN2, SORCS1, SOS1, SPOCD1, SSH2, STK35, STX17, SWAP70, TANC1, TET2, THAP10, THRA, TLCD5, TMEM102, TMEM65, TNFSF13, TONSL, TPMT, TRIM59, TRPT1, TSEN34, TSLIG2, TSPAN14, TTC14, TTI1, TXN2, UBR4, UPF1, USP12, VKORC1L1, VMA21, VPS41, VPS72, VWA1, XRCC5, ZBTB1, ZBTB35, ZDHHC4, ZFP36L2, ZNF117, ZNF136, ZNF175, ZNF235, ZNF354A, ZNF418, ZNF532, ZNF567, ZNF606, ZNF630, ZNF692, ZNF721, ZNF81, ZNF93, ZNG1F

Column: 12957_2026_4546_MOESM3_ESM.csv--Unnamed_38
Genes (235): ADGRL2, AEBP2, AIFM1, AKT3, ANP32A, ANP32E, ARHGAP31, ARHGAP9, ARHGDIB, ARL2, ARMC2, ASF1A, ATP5IF1, ATP8B1, B3GALNT1, BATF2, BAZ1B, BLM, C17orf58, C8orf88, CADM1, CAT, CATSPERT, CAV2, CAVIN3, CCL18, CCNA1, CD300A, CD44, CDHR1, CDK5R1, CEBPA, CETN3, CHD4, CHGB, CLDN11, CLK1, CNOT6L, CNTD1, CNTN4, COA7, CPSF4, CRB3, CRCP, CREB3L2, CXCR6, DAPK1, DCP1A, DDX46, DGKG, DLG1, DYNLT5, ECSCR, EDC4, ELAPOR1, EPHA3, ERV3-1, EXOC1, FAM124A, FAM13C, FBXO45, FLCN, FNBP1L, FNDC3A, FZD9, GADD45GIP1, GAS2, GNL3, GNPAT, GOLM2, GTPBP1, GZMH, H4C14, HECTD1, HERC5, HOXA1, HSD17B12, IFT46, IL20RB, ILRUN, ING3, INO80B, INO80D, INTS3, ITFG2, ITPRID2, JAG2, KBTBD8, KIFC1, KRTAP19-1, L3MBTL4, LAP3, LAPTM5, LBR, LCE2A, LGALS8, LILRA5, LPIN1, LPL, LRRC4, LRRFIP1, LRRFIP2, LTA4H, LYNX1, MAML3, MAP2K7, MAPK9, MCRIP1, MIB2, MIMS2, MPND, MPP1, MTBP, MTHFD2, MX2, MYO10, NEU3, NIBAN2, NIPSNAP3B, NTAQ1, NTN5, NUAK1, NUP85, OGT, OPA3, P2RY12, PABPC4, PAGE5, PAK2, PARVA, PBXIP1, PC, PCDHGA2, PCDHGC3, PDSS2, PDXP, PIGP, PIH1D2, PIK3R6, PIP4K2B, PIP4P2, PKLR, PMPCA, PNMA8B, POLG, POLR3K, POSTN, POU2F2, PPP1R16B, PPP3CB, PROSER3, PTGR1, PTPRN, RAB39A, RAD17, RAD9B, RANBP3, RAP1GDS1, RASGEF1C, RASSF5, RASSF8, RBM15B, RIPK4, RMP24, RNF170, RNF182, ROPN1, RPA3, RPE, RPL8, RPS11, RPS19, RPS2, S100A6, SAMD8, SAT2, SDS, SEC23A, SEL1L, SHC4, SLC12A6, SLC23A2, SLC25A4, SLC31A1, SLC38A5, SLC39A14, SLC41A3, SLCO2A1, SMAD2, SMARCAD1, SP2, SPOPL, STEAP2, STRA6, SULF1, SYNJ2BP, TAF10, TAP2, TBC1D15, TBCK, THAP11, TIMM21, TIPE2, TMEM116, TMIGD3, TPRN, TTC22, TUBGCP5, UBALD2, UBE2F, UBN2, UCN, UHRF1, USP51, USPL1, UTP20, WDR70, WIPF2, XIRP1, XPO4, YEATS4, ZBTB2, ZBTB39, ZNF154, ZNF26, ZNF280C, ZNF469, ZNF527, ZNF540, ZNF565, ZNF616, ZNF654, ZNF696, ZNF721, ZNF780B

Column: 12957_2026_4546_MOESM3_ESM.csv--Unnamed_39
Genes (216): ABCA1, ABCA2, ABCB10, ABCD2, ABLIM1, ACTB, ADAM15, ANKS3, AOPEP, ARHGAP39, ARMC10, ATAD2, ATF1, ATXN1, B3GNT7, BASP1, BBS10, BSCL2, CBFA2T3, CCDC71L, CDC7, CDKN2C, CERK, CHN1, CIAO3, CKAP2, CLCN3, CLTB, CNR1, CNTD1, COL25A1, CRB3, CYB561A3, CYB5B, DEPDC4, DLG1, DLG4, DMXL1, DYM, EEF1D, EEF2, EFHB, EIF2D, ENC1, EYA4, F2RL2, FAM167B, FAM185A, FAM20B, FANCF, FANCL, FAP, FBXL17, FCSK, FRMD5, GBP2, GNG11, GTF3C3, GUCY1B1, H3-3B, H3C6, HAND2, HAUS6, HDHD2, HDHD5, HEATR6, HINFP, HINT3, HRNR, HSD17B11, IFRD1, IL15RA, IL2RG, INPP4B, INTS12, INTS9, IPPK, IQGAP1, IRF5, ITGAV, JRK, KCNA3, L2HGDH, LCE2A, LRCH2, LRRC57, LTB4R, LYRM1, LZTS3, MBIP, MCM3, MCM3AP, MED29, METRN, MIXL1, MLANA, MLKL, MSRB1, MTRES1, MYCBP2, MYO1F, MYO7A, MYPOP, NBN, NDUFA1, NDUFA5, NDUFS8, NEDD1, NHERF2, NINJ1, NOAZFP, NSUN3, NTM, OAT, OXLD1, PATL1, PDGFA, PDZD8, PHETA2, PHLDB3, PI4K2A, PIP5K1B, PLK1, PLOD2, PLVAP, PLXNA4, POLR2I, PPIH, PPP2R5C, PPP4R1, PRKRA, PTGER3, PTPRJ, PYCR1, QPRT, RACGAP1, RAP2A, RASSF3, RBL1, RBM22, REPIN1, RFC1, RNF115, RNF34, RPP14, RUMY3, RWDD1, S100P, SARS1, SEMA4C, SEMA5B, SENP8, SEPTIN1, SFPQ, SFT2D2, SH2D5, SH3GL1, SHMT1, SIAE, SIT1, SLC16A13, SLC16A14, SLC33A1, SLC35F6, SLC43A3, SLF2, SMG1, SMIM10L2A, SNAPC1, SNX4, SOX18, SOX4, SPCS2, SPDYE5, SPIDR, ST6GAL1, STAC3, STAT5A, STAT5B, STXBP1, SYCE2, SYNRG, TAGLN2, TARS1, TAS2R14, TBC1D20, TBC1D32, TCEA2, TENT2, TGFA, TIMM10B, TMEM117, TMPRSS3, TRAF2, UBASH3B, UBE2L6, UFC1, UQCRC1, USP1, USP10, VENTX, WDFY3, XPNPEP2, XRCC4, YIPF6, ZC3H6, ZFAND2A, ZMYND11, ZNF26, ZNF354C, ZNF41, ZNF559-ZNF177, ZNF587, ZNF668, ZNF724, ZNF841

Column: 12957_2026_4546_MOESM3_ESM.csv--Unnamed_40
Genes (213): ABI3, ACOT4, ACRV1, ACSL3, ADIPOR2, AFG1L, AHI1, AHNAK, AKNA, ALDH9A1, ALG11, ALS2, ANAPC10, ANKLE2, ANLN, ARHGAP33, ARHGDIB, ARL6IP6, AVL9, BACE2, BCL3, BHLHA15, BPNT1, BTBD10, C4orf46, CAP1, CAPN3, CCDC14, CD14, CDC27, CDKN1B, CEACAM4, CENPW, CIBAR1, CLEC4G, COMMD10, COXFA4L2, CPT2, CSGALNACT2, CSNK1G1, CSRP1, CXCL12, DENND2B, DGKI, DNAJC4, DOCK5, DRICH1, DYNLL1, E2F4, ELOF1, EPHA3, ETFBKMT, EXOC7, FAM110A, FAM151A, FCF1, FCN1, FHAD1, FNDC3B, FNDC4, FSAF1, GALNT12, GCDH, GFOD2, GPATCH2L, GRK5, GSN, GSTCD, GTF3C5, HLA-DRA, HRNR, IBSP, IFNG, INTS13, IRAG1, IRF2BP2, ITGAV, JPH1, JSRP1, KCNG1, KLRF1, LIMS2, LNPEP, LRP2BP, LRRC8D, LTB4R, LYPD5, MAP3K11, MARCHF2, MED26, MEDAG, MEPCE, METTL21A, METTL25B, MIA2, MICALL1, MKLN1, MPG, MSH6, MSRB2, MTCL2, MTMR8, MYO16, MYO5C, MYZAP, NBPF15, NDUFB9, NEK8, NFIL3, NLK, NSMCE2, NUDT14, ORC5, OSBPL1A, OSBPL6, PDGFRL, PDK4, PEX11G, PLA2G7, PLXDC1, POMGNT2, PPP3CA, PPP3CB, PPWD1, PRICKLE1, PRIM1, PRKCI, PRR3, PRRX1, PRSS8, PSMA6, PTPN12, PTPN4, PUS7L, PXMP4, RAB5A, RAI14, RARS2, RBBP6, RDX, RFNG, RFX7, RFXAP, RNASE3, RNF175, RNPC3, RPL18A, RPL37, RPS19, RRAS2, RTN2, SCAMP4, SCMH1, SELENBP1, SEPTIN11, SEPTIN6, SH2D3C, SH3YL1, SLA2, SLC33A1, SLC39A1, SLC44A2, SLC66A1, SLC68A1, SLC7A6, SMAD6, SMAGP, SMG7, SPC25, SPHK2, SPR, SPRR2D, SRGAP2, SSC5D, ST6GALNAC1, SWAP70, TAF4B, TBC1D1, TGOLN2, THUMPD1, TMED2, TMEM250, TMEM59L, TMT1A, TNFRSF17, TNRC6B, TOMM70, TRIM21, TRIM69, TTLL12, TUSC3, UBR5, UIMC1, UQCRHL, USP9X, VMO1, VPS4B, WAPL, XAB2, ZCCHC10, ZDHHC17, ZEB2, ZFP82, ZHX1, ZIK1, ZKSCAN5, ZMYM5, ZNF124, ZNF37A, ZNF430, ZNF451, ZNF595, ZNF846

Column: 12957_2026_4546_MOESM3_ESM.csv--Unnamed_41
Genes (221): ABL2, ADNP2, ADORA1, AGAP4, ALG1, ALKBH3, ALOX5, AMPD2, ANAPC1, ANKRD55, AP1S1, APC, ARL6IP6, ATP6V0E2, BCAP29, BCKDHA, BCL2L13, BLTP2, BMP2K, BOP1, BTBD6, BUB3, C1D, C21orf91, C3orf18, CABLES2, CAPN5, CASD1, CASP3, CDH1, CEP135, CERS2, CFAP44, CHPF, CHRNA5, CLEC2B, CLEC7A, CNNM1, CNOT2, COL5A3, COQ10A, CPED1, CUZD1, CXCR6, CYTH4, DBR1, DDX59, DENND3, DOCK8, DPYSL3, ECHDC1, EDIL3, EHMT1, EMC2, EML1, EPYC, ERLIN2, FAM110D, FAN1, FARP2, FBL, FDXACB1, FERMT2, FNDC3B, FZD5, GAN, GCHFR, GIMAP6, GLUL, GPR108, GRAMD1B, H3-7, HACE1, HLA-F, HMGA1, HNRNPDL, HNRNPH1, HPS5, HSD17B12, HSPA9, IDI1, IL2RB, IPO5, ITGA9, ITGAX, JAK1, KATNB1, KCTD13, KCTD18, KDF1, KDM6B, KDSR, KIF24, KIF2A, KLHL20, KYAT3, LBH, LFNG, LHFPL6, LUC7L2, LY6H, LYPD5, LYPD8, MAGI1, MAST4, MICOS13, MKI67, MMP13, MOSPD2, MTMR2, MTPN, NARS1, NBPF15, NDRG4, NDUFC1, NIBAN1, NLGN1, NOA1, NOLC1, NPAS3, NRCAM, OSTM1, PCSK9, PDGFC, PDHB, PEX12, PHLDA1, PLEKHA4, PLEKHF2, PLEKHM2, POU2F1, PPFIA4, PRP4K, PRPSAP1, PRSS53, PRSS8, PTCD2, PTPRN, RBMXL1, RECQL5, RELB, RNF26, RPL7A, RRP7A, RSAD2, RTN4RL2, RUSC1, SACS, SCHIP1, SH3BP5L, SIGLEC5, SKA1, SLC14A1, SLC35A5, SLC35F1, SLC39A9, SLF2, SLFN11, SLX9, SMC4, SNX15, SOCS7, SOX5, SPOCK2, SREBF2, SRPK1, SRR, STARD5, STPG1, STRN, STX11, SURF2, TAF9, TAFA3, TAPBP, TASP1, TGDS, TGM2, THBS3, TIMCC, TIMM10, TIPE1, TLR7, TMEM141, TMEM176A, TMEM184B, TMEM192, TMTC4, TNC, TNRC18, TNS4, TOLLIP, TRIAP1, TRIM24, TRMT5, TSEN54, TSPYL4, TUT1, USP16, USP24, VAX2, VIRMA, VPS29, WASL, WDR24, WDR59, WDR6, YIPF2, ZBTB1, ZDHHC17, ZFAND1, ZNF140, ZNF331, ZNF358, ZNF449, ZNF507, ZNF566, ZNF770, ZNF771, ZNF776, ZNF836

Column: 12957_2026_4546_MOESM3_ESM.csv--Unnamed_42
Genes (203): AAGAB, AARS1, AASDH, ABCD2, ADAM22, AGPS, ALKBH6, ANGPTL1, ANP32E, AQP1, ARHGEF10, ARHGEF11, ARL6, ASGR2, ATG13, ATXN7L3, B3GAT3, B3GNT7, BLM, C10orf88, CAMK2D, CARD11, CARD9, CCDC61, CCL4, CCL8, CD1E, CD209, CDON, CEP170, CHRNB1, CHURC1, CLP1, COPZ2, COQ8A, COX7A1, CPSF6, CRIM1, CSGALNACT2, CSTF2T, CTAG2, CXCL12, CYP11A1, CYP26A1, DBR1, DCTD, DDR2, DEGS2, DNAJC6, DNM1, DRP2, DST, DUOX1, DUSP19, EIF3F, ELMO1, EPN1, ERCC3, FBLN7, FBXL2, FBXW5, FMR1, FNBP1, GHRL, GJA4, GLS, GNAI1, GPR4, GRPEL2, GSKIP, GXYLT1, H3C12, HARS2, HDAC1, HERPUD2, HMGN3, HNRNPDL, HSD17B3, IGF2BP3, ILDR1, IMPDH2, INSIG2, ITGB3BP, JOSD1, KCTD6, KLHDC3, KLRB1, KMT5C, KNL1, LEMD3, LENG9, LIMA1, LIPT2, LONRF1, LRCH2, LSM12, LTBP1, MAPDA, MAT2B, MATN2, METTL25, MTX3, NAA80, NCBP2, NCF4, NCOA7, NDUFV3, NR1H2, ODF2L, OPN1SW, PAN2, PCSK1, PDCD5, PDHX, PHF13, PIGN, PIGW, PIPOX, POC1A, PTPN6, RAD50, RAI1, RASAL3, RBIS, RBL2, RGL1, RIN1, RMP24, RNF122, RNF144A, SASH1, SEC23A, SEL1L, SELENOO, SEPTIN7, SERINC1, SETBP1, SFMBT2, SGIP1, SHCBP1, SHROOM4, SIGLEC9, SLC17A9, SLC25A10, SLC38A1, SLC3A2, SLC50A1, SLC71A2, SMC6, SOCS5, SPAG16, SPDYE12, SPEF1, SPRED1, SRSF4, STC2, SUCO, SYNGR1, TAB1, TBXAS1, TCHH, THBD, THEMIS2, TMEM201, TMEM218, TMEM33, TMEM41B, TMEM60, TMPO, TNS4, TOM1L1, TP53BP1, TRIM14, TRPV4, TSHZ1, TSPAN11, TSPAN6, TTYH3, TYROBP, UBE2V2, UBE3C, UBTD1, UCN2, UQCC1, UQCC6, USP12, UTP15, VPS50, WARS1, XRN1, ZC2HC1A, ZC3H13, ZCCHC9, ZDHHC12, ZNF250, ZNF256, ZNF285, ZNF318, ZNF438, ZNF598, ZNF655, ZNF821, ZSCAN32

Column: 12957_2026_4546_MOESM3_ESM.csv--Unnamed_43
Genes (199): AASS, ACSL4, ADAM8, AKIRIN2, ANKRD35, AP1M2, ARAP2, ARL14EP, ARL15, ARL16, ARMH1, ATG13, ATP2A2, ATP5MC2, BOP1, BORA, BRD10, C1GALT1C1L, C1R, C1orf74, C6orf62, CACUL1, CANX, CASP5, CBLL1, CBX3, CCDC86, CCL14, CCL23, CD3G, CDC37, CDK14, CDK5R1, CEP295, CEP57L1, CHID1, CHST15, CNOT12, CNTLN, CORO2A, CSF2, CYP51A1, DDX47, DEGS2, DLK2, DPAGT1, DRG2, DYNC2I2, EBAG9, EGR3, EIF5, ELP2, EMILIN3, ENTR1, EPRS1, ERCC4, ESPL1, EVI2A, FAM111A, FAM89B, FBXO33, FBXO45, FHIT, FKRP, FLRT2, FSD1, FZD8, GABRE, GART, GIGYF1, GIMAP1, GLYCTK, GPHRA, GPR132, GSDMD, H4C3, HS3ST1, IL21R, IL4I1, IPCEF1, ITGA4, ITGB3BP, ITK, ITPRID2, KATNBL1, KCNC4, KCNE5, KCNJ14, KCNMB1, KCNMB4, L2HGDH, LAMP3, LIMS2, LOX, LRP12, LRRFIP1, MATN3, MCOLN2, METTL23, MGLL, MLX, MOB1B, MROH1, MSL3B, MTFR1, MTLN, MYH9, MZT1, NAGK, NCBP2, NCK1, NDRG4, NDST2, NINL, NMB, NPRL3, OFD1, OSBPL3, PACSIN1, PAICS, PANK3, PARP11, PARP12, PHF12, PITPNM3, PLB1, PLCL2, POLR2C, PPP4R1, PRR11, RAB10, RALGDS, REEP3, RNF141, RNF215, RNF8, RPH3AL, RPL10A, RPL13, RPL4, RREB1, RTL5, RUMY3, SEMA6B, SEPTIN10, SERPINE1, SFXN3, SLAMF8, SLC19A2, SLC35B4, SLC38A9, SLC41A1, SMARCAD1, SMDT1, SNAPC1, SNIP1, SORCS2, SRPK2, SRRM1, SSU72, SUN2, TBC1D22B, TDP2, TECPR1, TEX29, TEX30, TIMELESS, TIMM21, TMEM167A, TMEM268, TMEM43, TMEM65, TNFSF13, TOR1AIP1, TRIM25, TRIM45, TRPC4AP, TTL, TUBGCP4, TXNDC17, UNC50, USP18, VN1R1, VPS33A, VPS41, WBP2, WWP2, XPO4, ZC3H12C, ZC3H7A, ZDHHC6, ZFP2, ZMYM6, ZNF33A, ZNF507, ZNF593, ZNF792, ZNF860, ZWILCH

Column: 12957_2026_4546_MOESM3_ESM.csv--Unnamed_44
Genes (204): ABHD3, ACAD8, AGFG1, AKAP1, ANKS3, ANLN, AP1M2, APBB1IP, APLF, ARPC1B, ARPC5, ASPH, ATF4, ATF7-NPFF, BAZ2B, BLOC1S1, BRI3, BTN3A2, C10orf143, C1orf52, CASTOR1, CCDC88B, CDK10, CDRT15, CFAP263, CHID1, CIB2, CKLF-CMTM1, CLPP, COL9A1, COQ3, CR1, CRIPT, CSDE1, DEFB1, DLG1, DNAJB6, DUS4L, DYM, DYNC2I1, E2F7, E2F8, EEF1G, EFEMP1, EIF4E2, ETNK1, FGFR1OP2, FHIP2A, FHIP2B, FIRRM, FNDC10, FRRS1, GABRD, GASK1B, GIPC3, GLS, GPATCH1, GPR157, GPR173, GRB2, GTF3C6, GTSF1, HACL1, HAT1, HEPH, HLA-DQA1, HSD17B11, HSD17B8, IDH3G, IL2RB, INMT, INPP5B, IPMK, ITIH5, KCNA2, KCNMB3, KRT80, LIG3, LRRC20, LRRC8B, LSP1, MAP3K14, MAPK7, MAPK8IP1, MARCO, MCM6, MEGF8, MIA2, MMS22L, MRPL17, MRPS31, MTERF3, MYB, NARF, NCK1, NGFR, NHLRC1, NHSL1, NMNAT1, NOLC1, NONO, NPEPPS, NPL, NTAQ1, NUDT12, NUMB, PAK1, PDE4C, PDLIM5, PEDS1, PGM5, PHOSPHO2, PIGS, PIK3R6, PLEKHH1, PLEKHO1, PRDM10, PRDM11, PROCR, PRR7, PSMA3, PSMA6, PSMC2, PTGER3, PTN, PTTG1IP, PWWP3A, PXDN, RAB1A, RAP2A, RAPGEFL1, RBL1, RCSD1, RECQL4, RINT1, RPL10, RPL31, RRAS2, RRP1, RWDD3, RXRG, SAAL1, SCAMP2, SEC31A, SERPINE2, SFR1, SFRP2, SIGLEC1, SLC30A9, SLC38A7, SLC7A1, SMAD5, SMARCA1, SMTN, SORBS2, SPDL1, SPI1, SPINDOC, ST14, STIL, SUDS3, SYK, TAF11, TAF4B, TFDP2, TGFB1I1, TLR1, TLR7, TMCC2, TMED7, TMEM236, TNFRSF10B, TNFRSF10D, TPRA1, TRAP1, TRIM34, TRPS1, TTBK2, TTC23L, TULP4, TXN, UBN2, UCK1, UNC80, VANGL2, VAT1L, VEGFD, WDFY3, WWTR1, XPO6, XRCC6, YTHDF3, YWHAH, ZBTB7B, ZMIZ2, ZMYM6, ZNF124, ZNF160, ZNF189, ZNF319, ZNF460, ZNF768, ZSCAN5A, ZXDA

Column: 12957_2026_4546_MOESM3_ESM.csv--Unnamed_45
Genes (190): ACTR3B, ADGRG6, AGTPBP1, AKAP13, AKAP7, ALDH3A1, ANAPC4, AP3M1, ARFIP1, ARHGAP12, ARHGAP33, ARHGAP9, ARID3A, ATG14, ATP7B, ATXN7L2, AUTS2, BAHCC1, BAIAP2L2, BCAR3, BCHE, BMF, BORCS7, BORCS8, BTN3A3, C11orf98, C1QTNF6, C3, CALM2, CBY1, CCDC134, CCDC88A, CCL24, CCL4, CD209, CD4, CD74, CDC42BPA, CDH24, CDYL2, CEACAM1, CLDN11, CLSTN2, CNFN, CNNM1, COPS5, CPEB2, DEFB1, DGUOK, DKK2, DSN1, DUS3L, EEF1AKMT2, ELK4, ELOVL4, ELP4, EMILIN2, FAM111B, FAM53C, FERMT2, FGFBP2, FHL5, FZD10, GALNT12, GATD3, GCLM, GOLGA5, GRAP, GUF1, HECA, HERC1, HEY1, HMGN5, HPS5, IFRD1, IFT22, IKBKE, IQCC, KANSL1L, KCMF1, KCNK2, KCNMB3, KDSR, KIF23, KMT2C, KRABD2, KRAS, LAT2, LGALS3BP, LMAN1, LMNB2, LOC102723407, LOXL1, LRRC43, LRRTM2, LYRM7, MAPK8IP1, MIEF2, MLXIPL, MOSPD2, MRPL41, MTERF1, MTFR1L, NECTIN3, NR1H3, OLIG2, OSBP2, PACC1, PACSIN3, PAPOLG, PCSK1, PIK3R1, PITPNM3, PLEK2, PMPCB, PPA2, PPM1F, PPP1R7, PPP4R2, PRMT3, PXDNL, RAB12, RAB3C, RAN, RBM18, REXO2, RNF103, RNF128, RPL32, RPL36A, RPP30, RPS4X, RRM1, RTN1, RWDD3, SARNP, SCAI, SDC4, SELENON, SEPTIN10, SEPTIN11, SERF1B, SGPP1, SHFL, SLAMF7, SLC16A11, SLC25A32, SLC2A1, SLC33A1, SLC35B2, SLC37A3, SMURF2, SNRPD1, SNX9, SORL1, SOWAHD, SPA17, SPART, ST3GAL2, STX4, SUSD1, SYS1, TAF1D, TECR, THSD1, THUMPD2, TMEM150B, TMEM156, TMEM179B, TMEM243, TMEM9, TMT1B, TOR2A, TRAPPC13, TRAPPC9, TSPAN2, UBE2W, UBXN7, UHRF1, VAT1, WDR86, XYLT2, ZFAT, ZNF213, ZNF221, ZNF518A, ZNF782, ZNHIT1, ZSCAN20, ZSWIM4

Column: 12957_2026_4546_MOESM3_ESM.csv--Unnamed_46
Genes (189): ADAT2, AKAP9, AKIP1, ANKRD23, ANKRD49, APOM, ARL17B, ARSK, ASPSCR1, ASTN2, AXIN1, BIN3, BRWD3, C8orf76, C8orf88, C9orf78, CADM3, CASK, CCDC18, CCDC50, CD59, CDC5L, CDH13, CDK2AP1, CENPH, CEP170B, CERT1, CHST15, CHURC1, CLEC10A, CLMN, CMTM6, CNFN, COPG2, CORO7, CRCP, CSF3R, CSTF2T, CUL7, CUZD1, CYTH3, DDHD2, DECR1, DERL1, DIABLO, DISC1, DNAJC1, DNAL4, EID1, ELF4, ENG, ESRP1, EXOG, FADS1, FAM89A, FBXO34, FGF18, FLNA, FNDC3B, FSTL4, GATB, GCNA, GFM1, GINM1, GOLGA1, GPX2, HAPLN2, HELZ2, HEYL, HIF1A, HMGCL, HOXB8, ICAM3, ID2, IFT56, IL2RG, IPCEF1, IRF8, IRGQ, JKAMP, KCP, KCTD11, KDELR1, LARP1B, LMNA, M1AP, MADCAM1, MARCHF5, ME2, MED18, MED9, MSC, MSH6, MSI2, MYO9A, NFXL1, NID1, NLGN4Y, NLRP6, OAF, OPHN1, OSBPL1A, PACSIN3, PCDH7, PCDHB4, PDCL3, PDE4A, PDE6B, PIGN, PIK3C2A, PIK3IP1, PJA2, PKP2, PLEKHA1, PML, PSORS1C1, RABAC1, RACGAP1, RANBP9, RAPGEFL1, RC3H1, RECQL4, RMI2, RNF14, RNF208, RNF43, RPL15, RPLP2, RPS14, SACS, SCRN3, SEC22A, SEC63, SEMA3G, SEPTIN2, SERPINI1, SHMT1, SIDT2, SIGLEC10, SIGLEC8, SLC17A9, SLC1A5, SLC7A7, SPC24, SPDYE18, SPOP, SRSF7, STAC2, STAMBPL1, STK32A, SUCO, SWT1, TBX21, TCIM, TERF1, TFPI, THOC6, THUMPD2, TIA1, TIMD4, TMEM14A, TMEM192, TMEM242, TMF1, TMUB1, TPR, TRIM16, TRIT1, TRPM2, TSHZ2, TTC38, ULBP2, VPS13A, VPS72, WEE1, WFDC2, XRCC1, YAP1, YIF1A, ZBTB20, ZCCHC24, ZKSCAN5, ZMYND15, ZNF239, ZNF341, ZNF512B, ZNF586, ZNF608, ZNF703

Column: 12957_2026_4546_MOESM3_ESM.csv--Unnamed_47
Genes (183): ADAM17, ADAT3, ADM2, ADNP2, AGER, AGPAT1, AK9, ALOX15B, ANKLE1, ANP32B, AP5B1, APOL4, ARMC10, ATAD2, B3GALNT2, B3GNT2, BAIAP2, BDNF, BNC2, BNIP1, C5orf15, C5orf58, CACUL1, CAMK2D, CCDC88B, CCDC91, CCSER2, CCT2, CD52, CDKN2D, CECR2, CFAP300, CHML, CLDN15, CLDN4, CLSTN3, CMTM3, CMTM4, CNBP, COMMD4, CREB3L2, DEPDC7, DEPP1, DGAT2, DLD, DONSON, DTWD2, EBF4, ECI1, ECSIT, EFCAB10, EGR2, ELF1, ELOB, ELOVL4, EN1, ERN1, ERVK3-1, EXT2, EYA3, FBXO33, FCN1, FGD2, FOXS1, FZD7, GALNS, GPR146, GPX2, GSTM2, GZMK, HASPIN, HLA-DRA, HSF2, IGFBP4, IGSF3, IL34, IMPA1, ISLR, ITGAV, KANSL3, KCNE2, KRABD4, KRT10, L1CAM, LAMTOR3, LANCL1, LILRA2, LRCH4, LRRC61, LRRIQ3, MALT1, MAP3K10, MAP4K5, MEMO1, MEST, MEX3C, MGAT5, MINDY2, MTIF2, MTUS1, MYD88, MYO18A, NIPA2, NME4, NOA1, NOCT, NOS3, NUDT7, NXPE3, OLFML2A, OMA1, OR2I1, OSBPL5, OXNAD1, P3H2, PACS2, PCDH17, PGAM5, PITPNB, PKLR, PNMA8B, PNRC2, PODXL, PPP1R9B, PRDM10, PRRT2, PSTK, PTAR1, PTCD1, PTGES, RASA2, RBM27, RBX1, RC3H1, RMDN1, RNF175, RPL23, RPL3, RPS6KA1, RRN3, RRP36, SELENOH, SENP2, SETBP1, SETD9, SGO1, SIRPB1, SLC25A38, SLC2A8, SLC44A3, SNAP47, SNX15, SOS2, SPC25, SPSB1, STARD8, SYK, TASP1, TEX2, TIMM21, TMEM248, TMEM38B, TOR1AIP1, TPM1, TRAPPC11, TRIM24, TRUB2, UBXN7, UGCG, UGP2, ULBP3, WDR89, YWHAE, ZDHHC13, ZNF214, ZNF248, ZNF335, ZNF345, ZNF500, ZNF660, ZNF773, ZPR1, ZW10

Column: 12957_2026_4546_MOESM3_ESM.csv--Unnamed_48
Genes (185): AARSD1, ACSL5, ADAP2, ADCYAP1R1, ADGRE1, AMMECR1, ANKRD54, ARAP2, ARL4C, ARL6IP4, ARL6IP6, ARRDC2, ATP2C1, ATRNL1, ATXN7L1, AVL9, B4GALT5, BAG4, BMS1, CARMIL1, CCDC167, CCDC32, CCDC9, CCN3, CCS, CD37, CD44, CDK5R2, CENPS-CORT, CEP152, CEP43, CHADL, CHCHD7, CHIT1, CNN1, COL15A1, COLQ, CORO2A, CSNK1E, CYB561D1, CYTH4, CZIB, DAPK1, DBR1, DCTD, DNAJB4, DNAJC27, DYM, DYNC1I2, ECPAS, ETNK2, EXOC3L4, EXOSC9, F2R, FASTKD3, FAT1, FCGBP, FGFRL1, FKBP8, FLT4, FST, FZD8, GAB3, GALNT7, GCN1, GINS1, GOLGA8B, GOLIM4, GPATCH11, GXYLT1, HEY2, HFM1, HSPG2, HUNK, IFITM3, IGFBP3, IMPDH1, INTS6, IPMK, ITGA1, KANSL1L, KAT2B, KCNJ5, KIAA1328, KLHL8, KMT5C, KNL1, KNTC1, KRT10, LASP1NB, LIMK1, LRRK1, MAP1LC3B2, MEST, METRNL, MGLL, MIA3, MNDA, MOV10, MRPL58, MSH3, MSL1, MTO1, NBPF8, NDUFA5, NIN, NLRP2, NT5DC1, NUDT16L1, NUMB, NUP93, PALS1, PCP2, PDE10A, PDE4DIP, PHF14, PLA2G2D, PNKD, POGLUT3, PPP1CC, PRKAB2, PRR5, QARS1, RARS1, REPS2, RETREG3, RFC5, RHOH, RNASE1, RPL39L, RPS14, RPS5, SAR1A, SCLY, SCNN1A, SEL1L3, SENP7, SESN3, SH3GLB2, SIGLEC5, SIRT4, SIRT6, SKA1, SLC25A17, SLC35C1, SMARCAL1, SPAST, STAT6, STEAP4, STX8, SUPT3H, SYVN1, TAFA3, TATDN1, THY1, TIGD3, TIRAP, TMEM183A, TNFAIP6, TOP1, TRAPPC14, TRIM16, TRIQK, TRMO, TRPC6, TSHZ1, UBR5, UFC1, UXS1, WBP4, WDR54, ZBTB1, ZC3HAV1, ZFC3H1, ZNF182, ZNF394, ZNF487, ZNF524, ZNF552, ZNF613, ZNF624, ZNF785, ZNF805, ZNF865, ZSWIM3
